Paper: PMC8800142 (part 3 of 3)
Gene lists read by software from the paper's tables and supplementary files (Rummagene). Names were converted to human gene symbols, whatever the organism studied; row order is not kept.

Column: mmc5.xlsx-DIA-NN_Model_IMA-Unnamed_16
Genes (32): GRB2, IRAK1, ITPR1, KEAP1, KRT2, MAP3K7, MCU, NDRG1, NDUFA10, NDUFB1, NUMB, PAK4, PPP2R2A, PRKAR1A, PRKAR2A, PSMB1, PTK2, PTPRC, RAB5B, RAC2, RFC3, ROCK1, RPS15, RPS27L, SNRPF, STAT3, TPM3, TRRAP, TUBB3, UBLCP1, VCL, YWHAH

Column: mmc5.xlsx-DIA-NN_Model_IMA-Unnamed_17
Genes (32): HDAC3, KRT9, MAP3K7, MGST1, NDUFA10, NDUFA11, NDUFB4, PAK2, PDHA1, PHKA2, PICALM, PKN1, PPP1R12A, PPP2R5A, PRKAR1A, PRKAR2A, PSMC5, RAC2, RDX, RILP, ROCK1, RPS26, RPS6KA3, RPS9, SDHA, SYK, TCEA1, TPM4, TUBB3, TXNL4A, UBLCP1, VCL

Column: mmc5.xlsx-DIA-NN_Model_IMA-Unnamed_18
Genes (25): HSPA4, MAP3K7, MGST1, NDUFA11, NDUFA5, NDUFS1, PAK4, PPP1R12A, PPP2R2A, PRKAR1A, PRKAR2A, PSMD10, PTK2, RAB5B, ROCK1, RPS27L, RPS9, SMARCB1, SQSTM1, STAT3, SYK, TLN1, TUBB3, XAB2, ZYX

Column: mmc5.xlsx-DIA-NN_Model_IMA-Unnamed_19
Genes (24): ITPR1, NDUFA5, NDUFA6, NDUFS7, NR3C1, PPP2R2A, PPP2R5A, PRKAR1A, PRKAR2A, PSMD11, PTK2, RAB5B, RAC2, ROCK1, RPS9, SH3GL1, SRA1, TFRC, TGM2, TLN1, TXN, VCL, VPS28, WASF2

Column: mmc5.xlsx-DIA-NN_Model_IMA-Unnamed_20
Genes (20): NDUFA6, NDUFAB1, POLR2I, PPP2R5A, PRKAR2A, PSMD2, RAC2, RDX, RING1, SDHA, SH3GLB1, SLC2A1, STAT3, STAT5B, TLN1, UBE2E3, VPS33B, VRK2, WARS1, ZYX

Column: mmc5.xlsx-DIA-NN_Model_IMA-Unnamed_21
Genes (15): NDUFAB1, NDUFB1, PTK2, RCOR2, RDX, ROCK1, SDHC, SMARCB1, SQSTM1, SRA1, TAF4, TFRC, UBA1, VPS37A, YWHAB

Column: mmc5.xlsx-DIA-NN_Model_IMA-Unnamed_22
Genes (13): NDUFB1, NDUFB4, PTPRC, RAC2, ROCK1, SDHA, SDHD, SRA1, SRGAP2, TLN1, UBE2E3, USP9X, YWHAH

Column: mmc5.xlsx-DIA-NN_Model_IMA-Unnamed_23
Genes (10): NDUFB4, NDUFS1, PYGB, SEPTIN9, STAT3, TAF4, TUBB3, UBE2F, UQCR10, VCL

Column: mmc5.xlsx-DIA-NN_Model_IMA-Unnamed_24
Genes (9): NDUFS1, NDUFS7, PYGL, STAT5B, TAF9B, UBE2J2, UQCRC2, VIM, WASF2

Column: mmc5.xlsx-DIA-NN_Model_IMA-Unnamed_25
Genes (6): NDUFS7, PDHA1, ROCK1, TAF1, TGM2, UBE2M

Column: mmc5.xlsx-DIA-NN_Model_IMA-Unnamed_26
Genes (5): PDHA1, PRDX3, TAF4, TIMM50, UBE2O

Column: mmc5.xlsx-DIA-NN_Model_IMA-Unnamed_27
Genes (5): PGK1, PRDX5, TAF9B, UBE2Z, YWHAB

Column: mmc5.xlsx-EncyclopeDIA_Model_IMA-Molecules
Genes (177): AAK1, AARS1, ABCC4, ACACA, ACADSB, ACOT7, ACTN2, ACTN4, ACTR2, ADSS2, AFDN, AGPAT3, AHCY, AHNAK, AIP, AK1, AKAP9, AKR1A1, AKR1B1, AKT1S1, ALDH1A2, ALDH4A1, ALDH9A1, ANXA1, ANXA2, ANXA5, AP1M1, AP2M1, APOC3, ARFIP2, ARHGEF1, ARID1A, ARNT, ARPC5, ASAP1, ASNS, ASPH, ATF2, ATG101, ATG3, ATG5, ATIC, ATP5ME, ATP6V1B2, AURKA, BAG4, BAX, BCAT1, BIRC6, BLVRA, BPGM, BPNT1, CANX, CAP1, CDC23, CDC37, CDK5, CERT1, CFL1, CNOT7, COPA, COPS7B, CPSF1, CPT1A, CTBP1, CTH, CTSB, CYP51A1, DBT, DDT, DHPS, DKC1, DLG1, DLST, DMD, EIF4A2, EIF4EBP1, EPHX2, ESD, EZR, F5, FADD, FSCN1, G6PD, GABPB1, GALE, GALM, GAPDH, GART, GFUS, GLUD2, GMPPA, GNG5, GNL3, GOT2, GPD2, GPX3, GRAP2, GRB2, GSR, GSS, GSTO1, GTF2E2, GTF2H3, GTF3C1, GYS1, H1-10, HADHA, HAT1, HDAC3, HEXB, HMBS, HPRT1, HSPA14, HTRA2, ICAM1, IDI1, IGF2R, IKBKG, IMPDH2, INPPL1, IRAK1, KPNA4, KSR1, LATS1, LDHB, LIG1, LSS, LTA4H, MCEE, MDC1, MICAL2, MRI1, MYH10, NADK2, NANS, NCSTN, NEDD4, NPM3, NR2F2, NT5C3B, NUB1, OAT, PAPSS1, PARP1, PDIA3, PFKM, PGM2, PGM3, PHGDH, PI4K2B, PIK3C3, PIK3CG, POLR1B, POR, PPP1R12A, PPP2R1A, PRKACA, PSMC5, PSME1, PTK2, PTPN11, QDPR, RALB, RBP5, RFC4, SET, SIN3A, SMS, SPR, SQLE, STAT1, TALDO1, TRAF2, TST, TXNRD1, UGDH

Column: mmc5.xlsx-EncyclopeDIA_Model_IMA-Unnamed_5
Genes (146): ACOT9, ACTN4, ACTR2, AFDN, AGPAT5, AHCYL1, AK1, AKR1A1, AKR1B1, ALDH1A2, ALDH4A1, ANXA5, AP2M1, AP2S1, APOC3, ARFIP2, ARHGAP4, ARHGEF1, ARHGEF2, ARID1A, ARPC1B, ATF2, ATG3, ATG5, ATG7, ATIC, ATP5MG, ATP6V1B2, ATP6V1H, ATXN3, BAX, BCAT1, BIRC6, CCS, CDC23, CDC26, CDK5, CDK9, CEBPZ, CERT1, CFL1, CMPK1, COPB2, COPS8, CSTB, CTBP1, DARS2, DCP2, DHRS11, DIAPH1, DNAJB4, EIF4A2, EIF4A3, EIF4EBP1, FADD, FH, FSCN1, GALK1, GAPDH, GNG5, GNL3, GOT2, GPX4, GRAP2, GRB2, GTF2E2, GTF2H3, GTF3C5, GYS1, H1-5, HADHA, HDAC3, HDAC7, HMGCL, HMGCS1, HOMER1, HSPA4, HSPB1, ICAM1, IDH2, IGBP1, IGF2R, IKBKG, INPPL1, IRAK1, IRAK4, KPNA6, L3HYPDH, LATS1, LDHB, LSM12, LSS, MAPKAPK2, MDC1, MGST1, NAXE, NCSTN, NEDD4, NT5C3B, NUMB, OAT, OGA, P4HB, PARP1, PDCD6IP, PDIA3, PDLIM7, PFKM, PFN1, PGD, PGM3, PI4KA, PIK3C3, PIK3CG, PKLR, PLCB3, PMM2, POLR1E, POLR2A, POR, PPP1R12A, PPP1R14B, PPP2R1A, PPP2R1B, PRKACA, PSAT1, PSME1, PTPN11, RALB, RANGAP1, RBP5, RFC5, SIN3A, SMARCAD1, SNTB2, SPR, STAT1, STAT2, TKFC, TLN1, TRAF2, TRIP12, TXNRD1, UAP1, UGP2, XRCC4

Column: mmc5.xlsx-EncyclopeDIA_Model_IMA-Unnamed_6
Genes (132): ACTR2, AFDN, AKT1S1, ALDH4A1, ALDH9A1, AP1M1, AP2M1, AP2S1, ARFIP2, ARHGEF1, ARHGEF2, ARID1A, ARNT, ARPC1B, ARPC5, ATF2, ATG5, ATG7, ATP5PD, ATP6V1H, AURKA, BAX, BIRC6, CANX, CAST, CBR1, CDC23, CDK5, CMPK1, COPG1, CPSF1, CTH, CTPS2, CTSB, CUL4A, CYP51A1, DBT, DLG1, DNAJA2, DNAJB4, DNAJC21, DPYSL2, EIF4A3, EIF4EBP1, EIF4G1, EPRS1, EXOSC2, EZR, FKBP5, GALM, GART, GMPPA, GNG5, GPD2, GRB2, GSR, GTF2H3, GTF2I, GYS1, HADHA, HDAC3, HDAC7, HMGCS1, HSD17B12, HSPB1, HTRA2, ICAM1, IDH2, IDH3G, IDI1, IKBKG, INPPL1, IRAK1, IRAK4, KPNB1, LDHB, LIG1, LSM14B, MAPKAPK2, MCCC2, ME1, MGST1, MLST8, MYH10, NCSTN, NSUN4, NUDT15, PAK1IP1, PDIA3, PDXK, PFKL, PGLS, PIK3C3, PIK3CG, PIP4K2C, PLCB3, PLCL1, PNKP, POLR2A, POLR2L, POR, PPP1R12A, PPP1R14B, PPP1R7, PPP2R1A, PPP2R1B, PPP2R2A, PPT1, PRKACA, PSPH, PTK2, PTPN11, PYGB, RABGEF1, RALB, RBP5, RBPJ, RFC4, ROCK1, RPS6KC1, SET, SH3GLB1, SQLE, STAT1, STAT2, TAB1, TPI1, TRAF2, TXNDC12, UAP1, UBA6, YWHAB

Column: mmc5.xlsx-EncyclopeDIA_Model_IMA-Unnamed_7
Genes (108): AFDN, ALDH9A1, AP2M1, AP2S1, AP3B1, ARHGAP4, ARHGEF1, ARHGEF2, ARID1A, ARPC1B, ARPC5, ARPC5L, ATF2, ATG7, BAX, CCT7, CDC26, CDK5, CFL1, CIAO2A, CLTA, COPG2, COX5A, CTBP1, CTSB, DHRS11, DHX9, DNAJC21, DNM1, EIF4EBP1, EIF4G1, EIF5, EXOSC4, EZR, FADD, FARS2, GNG5, GOT2, GPAA1, GRB2, GTF2H3, GYS1, HADHA, HDAC3, HDAC7, HSPA14, HSPA4, HSPB1, IDH3G, IDI1, IGF2R, IKBKG, IMPDH2, INPPL1, IRAK1, IRAK4, KMT2C, MAPKAPK2, MCM3, ME1, ME2, MGST1, MLST8, MVD, MYH10, NSUN4, NUDT15, NUDT3, P4HB, PAK1IP1, PDCD6IP, PDIA3, PFKM, PIK3C3, PIK3CG, PKLR, PKN1, PLCB3, PLCL1, PMM2, POLR2L, POR, PPP1R12A, PPP1R14B, PPP1R7, PPP2R1A, PPP2R1B, PPP2R2A, PPP2R5D, PRKACA, PRMT1, PTK2, PTPN11, PXN, PYGB, RAD23B, RALB, RANBP1, RFC5, RPS6KC1, SERPINB9, SIN3A, SNF8, STAT1, TAB1, TALDO1, TRAF2, YWHAG

Column: mmc5.xlsx-EncyclopeDIA_Model_IMA-Unnamed_8
Genes (97): AP2S1, AP3M1, ARNT, ARPC1B, ARPC5, ARPC5L, ATF2, BAX, CDK5, CFL1, CLINT1, CLPP, CLTA, COPZ1, COX5B, CPT1A, CTSC, DUSP3, EIF4G1, EXOSC5, EZR, FAU, FLNC, GARS1, GFUS, GNG5, GRAP2, GRB2, GTF2E2, GTF2H3, HBE1, HDAC3, HSPA14, HSPA4, HSPB1, ICAM1, IKBKG, INPPL1, IRAK1, IRAK4, JUP, KSR1, LIG1, LSS, MAPKAPK2, MCEE, MED16, MLST8, MYH10, NUDT15, NUDT3, NUDT5, PARP1, PDIA3, PGK1, PIK3C3, PIK3CG, PKM, PKN1, PLCB3, PLCL1, PMVK, PNPO, POLR2A, PPP1R12A, PPP1R7, PPP2R1A, PPP2R1B, PPP2R2A, PPP2R5D, PPT1, PRKACA, PRMT1, PTK2, PTPA, PTPN11, PXN, RAB5B, RAB7A, RALB, RANGAP1, RHOC, ROCK1, RPA3, SIN3A, SLC25A13, SMARCA2, STAG1, STAT1, STAT2, TAB1, TAF4, TOLLIP, TRAF2, UBE2G2, YWHAB, YWHAH

Column: mmc5.xlsx-EncyclopeDIA_Model_IMA-Unnamed_9
Genes (83): AP3B1, ARPC5, ARPC5L, BAX, BPGM, CDC42BPA, CDK9, CFL1, CLTA, COX6A1, CPT1A, CTSH, CUL3, DCTN1, DLG1, FAU, FLNC, GRAP2, GRB2, GSTO1, GTF2H3, HAT1, HBG1, HDAC3, HSPA4, HSPA4L, ICAM1, IKBKG, INPPL1, IRAK4, JUP, LARS1, MAPKAPK2, MVD, MYH10, NR2F2, NSUN4, NUDT5, NUDT9, OGFR, P4HB, PARP1, PDIA3, PELP1, PFN1, PIK3C3, PIK3CG, PKLR, PLCB3, PLCL1, POLD3, POLR2A, POLR2L, PPP1R12A, PPP1R14B, PPP2R1A, PPP2R1B, PPP2R2A, PPP2R5D, PRKACA, PRMT1, PRP4K, PRPF3, PTK2, PTPA, PTPN11, PXN, RALB, RBPJ, RHOC, RHOG, ROCK1, SIN3A, SLC25A4, STAT1, STK4, TAB1, TRAF2, TXNRD1, UBE2J1, UGDH, YWHAG, YWHAZ

Column: mmc5.xlsx-EncyclopeDIA_Model_IMA-Unnamed_10
Genes (82): AP3M1, ARPC5L, ASAP1, CDC42EP1, CFL1, CPT1A, CTSS, DNAJA2, DNM1, DPYSL2, EIF4EBP1, ESD, FADD, GNG5, GRB2, GSTO1, HBG2, HDAC3, HDAC7, HMGCS1, HSPA14, HSPA4L, HSPB1, IKBKG, IRAK1, JUP, MAPKAPK2, MLST8, NCSTN, NDUFA12, NUDT9, PARP1, PDIA3, PGAM5, PI4KA, PIK3C3, PIK3CG, PKM, PLCB3, PLCL1, PMVK, POLE2, POLR2A, POLR2L, PPP1R12A, PPP1R14B, PPP1R7, PPP2R1A, PPP2R1B, PPP2R2A, PPP2R5D, PRKACA, PRMT1, PRPF38A, PSME1, PTK2, PTPA, PTPN11, PXN, RAB5B, RALB, RBP5, RBPJ, RFC4, RHOC, RHOG, RHOT1, ROCK1, RPS6KC1, SLC25A6, STAT2, TBL1XR1, TLN1, TOLLIP, TPM3, TRAF2, UBE2O, UCK2, UGP2, VARS2, YWHAB, YWHAH

Column: mmc5.xlsx-EncyclopeDIA_Model_IMA-Unnamed_11
Genes (74): APOC3, ATF2, CDC42EP1, CDK5, CFL1, CLINT1, DCTN4, DIAPH1, DNAJB4, DYNC1I2, FLNC, G6PD, GNG5, GPD2, GRB2, GSTO1, GYS1, HBZ, HDAC3, HDAC7, HSPA4, HSPB1, IRAK1, IRAK4, LAMP1, NDUFA6, NEDD4, PDIA3, PGAM5, PI4K2B, PIK3C3, PIK3CG, PIP4K2C, PLCB3, PLCL1, POLR2A, POLR2L, PPFIA1, PPP1R12A, PPP1R14B, PPP1R7, PPP2R1A, PPP2R1B, PPP2R2A, PPP2R5D, PRKACA, PRPF40A, PTK2, PTPA, PTPN11, PXN, RAB5B, RALB, RFC5, RHOC, RHOG, RHOT1, ROCK1, RPS6KC1, SAE1, SIN3A, SMC2, SQLE, STAT1, TAB1, TLN1, TPI1, TPM4, TRAF2, VCP, WARS1, YWHAG, YWHAH, YWHAZ

Column: mmc5.xlsx-EncyclopeDIA_Model_IMA-Unnamed_12
Genes (65): ARPC1B, CDK5, CFL1, DIAPH1, DNAJC21, DYNC1H1, EXOC7, EZR, GABPB1, GNG5, GPX4, GRB2, H1-10, HAT1, HDAC7, ICAM1, IKBKG, JUP, MGST1, MLST8, NDUFB1, NEDD4, NR2F2, PDIA3, PFN1, PI4K2B, PI4KA, PIK3C3, PIK3CG, PLCB3, PLCL1, POLR2A, POLR2L, PPFIA1, PPP1R12A, PPP1R14B, PPP1R7, PPP2R1A, PPP2R1B, PPP2R2A, PPP2R5D, PRKACA, PRP4K, PTK2, PTPA, PTPN11, PXN, RAB7A, RALB, RFC4, RHOG, RHOT1, RPTOR, SENP5, STAT1, STAT2, TAB1, TFRC, TLN1, TP53BP1, TRAF2, VASP, VIM, YARS1, YWHAH

Column: mmc5.xlsx-EncyclopeDIA_Model_IMA-Unnamed_13
Genes (66): ARPC5, CFL1, DYNC1I2, EZR, FKBP5, GLUD2, GNG5, GPAA1, GSR, H1-5, IKBKG, MAPKAPK2, MYH10, NCOA7, NCSTN, NDUFS7, NEDD4, PDIA3, PEBP1, PFKL, PI4KA, PIK3C3, PIK3CG, PIP4K2C, PLCB3, POLR2L, PPFIA1, PPP1R12A, PPP1R14B, PPP1R7, PPP2R1A, PPP2R1B, PPP2R2A, PPP2R5D, PRKACA, PRMT1, PSMA2, PTK2, PTPA, PTPN11, PXN, QDPR, RAD23B, RALB, RFC5, RHOC, RHOT1, ROCK1, RPL14, RPS6KC1, SIN3A, SP3, SPTA1, STAT1, STAT2, TAB1, TAF4, TLN1, TRAF2, TRRAP, TUBA4A, VIM, VPS16, YARS2, YWHAB, YWHAZ

Column: mmc5.xlsx-EncyclopeDIA_Model_IMA-Unnamed_14
Genes (52): ARPC5L, CLASP2, DYNLRB1, GNG5, GOT2, GRB2, GSR, HTRA2, MYH10, PDIA3, PFKM, PFN1, PI4KA, PIK3C3, PIK3CG, PLCB3, PLCL1, PPP1R12A, PPP1R14B, PPP1R7, PPP2R1A, PPP2R1B, PPP2R2A, PPP2R5D, PRKACA, PSMA6, PSMC5, PTK2, PTPA, PTPN11, PXN, RALB, RFC4, RHOC, RHOG, ROCK1, RPL15, RPS6KC1, SIN3A, SMARCA2, SNRPA, SPR, SPTB, SRPK2, STAT1, STAT2, STK4, TRAF2, TRRAP, TUBA4A, TUBB2A, YWHAG

Column: mmc5.xlsx-EncyclopeDIA_Model_IMA-Unnamed_15
Genes (48): CLTA, DYNLT1, EIF4EBP1, GSTO1, H1-10, HDAC3, MYH10, NCSTN, NEDD4, PDIA3, PI4KA, PIK3C3, PIK3CG, PIP4K2C, PLCL1, PPP1R12A, PPP1R14B, PPP1R7, PPP2R1A, PPP2R1B, PPP2R2A, PPP2R5D, PRKACA, PSMB1, PSME1, PTK2, PTPA, PXN, RAB13, RALB, RBP5, RFC5, RHOC, RHOG, RHOT1, ROCK1, RPL17, SNRPB2, TAB1, TBL1XR1, TFRC, TRAF2, TUBA4A, TUBB2A, TUBB3, VASP, YWHAB, YWHAH

Column: mmc5.xlsx-EncyclopeDIA_Model_IMA-Unnamed_16
Genes (43): DNM1, EEA1, GPAA1, H1-5, HDAC7, MGST1, NDUFA12, PFN1, PI4KA, PIK3CG, PIP4K2C, PLCB3, POLR2A, PPFIA1, PPP1R12A, PPP1R7, PPP2R1B, PPP2R2A, PPP2R5D, PRKACA, PRUNE1, PSMC3, PTK2, PTPA, RALB, RHOC, RHOG, RHOT1, ROCK1, RPA3, RPL18A, RPTOR, SAFB, SMARCA2, SNRPD1, TUBA4A, TUBB2A, TUBB3, TUBB6, VASP, YWHAB, YWHAG, YWHAZ

Column: mmc5.xlsx-EncyclopeDIA_Model_IMA-Unnamed_17
Genes (38): GPAA1, GRB2, HSPA14, IDH2, NDUFA6, PIK3C3, PKN1, PLCB3, PLCL1, POLR2L, PPM1A, PPP1R12A, PPP2R2A, PPP2R5D, PRKACA, PRUNE1, PSMC5, PTPA, PTPN11, PXN, RALB, RHOC, RHOG, RHOT1, ROCK1, RPL23A, SNRPF, TAF4, TCEA1, TRIP10, TUBB2A, TUBB3, TUBB6, VASP, XRN1, YWHAB, YWHAG, YWHAH

Column: mmc5.xlsx-EncyclopeDIA_Model_IMA-Unnamed_18
Genes (36): HSPA4, LAMP1, LDHB, NDUFB1, NUMB, PIK3C3, PIK3CG, PLCB3, PLCL1, PPFIA1, PPM1B, PPP1R12A, PPP1R14B, PPP2R5D, PRKACA, PRUNE1, PSMD12, PTK2, PTPA, PTPN11, RALB, RHOC, RHOG, RHOT1, RPL7L1, RPS11, SNU13, TFRC, TRAF2, TUBA4A, TUBB3, TUBB6, YWHAB, YWHAG, YWHAH, YWHAZ

Column: mmc5.xlsx-EncyclopeDIA_Model_IMA-Unnamed_19
Genes (30): NDUFA12, NDUFS7, PICALM, PIK3C3, PIK3CG, PIP4K2C, PLCL1, PPM1F, PPP1R12A, PPP1R14B, PPP1R7, PRKACA, PSME1, PTK2, PTPA, PTPN11, PTPN23, RALB, RHOC, RHOG, RHOT1, ROCK1, RPS11, RPS20, STAT1, TUBB2A, TUBB6, YWHAG, YWHAH, YWHAZ

Column: mmc5.xlsx-EncyclopeDIA_Model_IMA-Unnamed_20
Genes (29): NDUFA6, PIK3C3, PIK3CG, PKN1, PPP1R14B, PPP1R7, PPP2R1A, PPP2R5D, PRDX3, PRKACA, PTK2, PTPA, PTPN11, PTPN23, PXN, RAB5B, RALB, RHOG, RHOT1, ROCK1, RPS20, SACM1L, SMARCA2, TUBB3, UBE2G2, VASP, VIM, YWHAH, YWHAZ

Column: mmc5.xlsx-EncyclopeDIA_Model_IMA-Unnamed_21
Genes (30): NDUFB1, PIK3CG, PLCB3, PPP1R12A, PPP1R7, PPP2R1B, PRKACA, PRUNE1, PTK2, PTPN11, PTPN23, PXN, RAB3A, RAB7A, RBPJ, RHOC, RHOT1, ROCK1, SACM1L, SEPTIN2, SET, STAT1, TAB1, TUBB6, TXNRD1, UBE2J1, VDAC3, WARS1, YWHAB, YWHAZ

Column: mmc5.xlsx-EncyclopeDIA_Model_IMA-Unnamed_22
Genes (23): NDUFS7, POLR2A, PPP2R2A, PPP2R5D, PTK2, PTPA, PXN, RAB5B, RALB, RHOC, RHOG, RILP, ROCK1, RPS11, RPTOR, SACM1L, SEPTIN8, SET, TAB1, TUBA4A, UBE2O, USP14, YWHAG

Column: mmc5.xlsx-EncyclopeDIA_Model_IMA-Unnamed_23
Genes (21): NEDD4, POLR2L, PPP2R5D, PRUNE1, PTPN11, RAB7A, RALB, RHOC, RHOG, RHOT1, ROCK1, RPS20, SET, STAT1, TAF4, TLN1, TUBA4A, TUBB2A, UBR1, VCP, YWHAH

Column: mmc5.xlsx-EncyclopeDIA_Model_IMA-Unnamed_24
Genes (19): PARP1, PRKACA, PSME1, PTPA, PTPN23, RHOG, RHOT1, ROCK1, RPS6KC1, RSU1, SGTA, SH3GLB1, TLN1, TRAF2, TUBB2A, TUBB3, UBR2, VASP, YWHAZ

Column: mmc5.xlsx-EncyclopeDIA_Model_IMA-Unnamed_25
Genes (18): PFKM, PTPA, PTPN11, PXN, RCOR2, RHOT1, RPTOR, SACM1L, SIN3A, SNCG, SRGAP2, STON2, TUBB3, TUBB6, UCHL3, VIM, YWHAB, YWHAH

Column: mmc5.xlsx-EncyclopeDIA_Model_IMA-Unnamed_26
Genes (14): PGK1, PTPN23, PYGB, RAB2A, ROCK1, SET, SIN3A, TAB1, TFRC, TLN1, TUBA4A, TUBB6, UCHL5, YWHAG

Column: mmc5.xlsx-EncyclopeDIA_Model_IMA-Unnamed_27
Genes (11): POLR1B, RAB3A, ROCK1, SACM1L, SEPTIN2, TAF4, TUBB2A, USP14, USP9X, VPS16, YWHAH

Column: mmc5.xlsx-EncyclopeDIA_Model_IMA-Unnamed_28
Genes (9): POLR1E, RAB7A, SEPTIN8, SET, TIMM50, TUBB3, USP15, VPS37A, YWHAZ

Column: mmc5.xlsx-EncyclopeDIA_Model_IMA-Unnamed_29
Genes (5): RPTOR, TUBB6, USP25, VASP, VIM

Column: mmc5.xlsx-EncyclopeDIA_Model_IMA-Unnamed_30
Genes (5): RRP9, SMARCA2, USP48, VASP, YWHAB

Column: mmc5.xlsx-OpenSWATH_Model_IMA-Molecules
Genes (94): AARS1, ABCB10, ACADSB, AFDN, AGPAT3, AHCY, AK3, AKR1B1, AKR7A2, ALDH1A2, ALDH4A1, ALDH9A1, ALG13, ANXA1, AP2M1, ARF5, ARPC2, ASNS, ATP5MG, ATP6V1E1, CA1, CALB1, CALR, CAP1, CAST, CAT, CDK5, CHEK1, COPS5, CPSF2, CSNK2B, CTH, CTSH, CTTN, CYP51A1, DHRS3, DKC1, DNAJB12, EIF4A2, ENDOG, EPHX2, EXOSC3, FECH, FLNA, GALE, GDPD1, GGCT, GOT1, GRB2, GSR, GSTO1, GTF2I, HDAC1, HEXB, HMBS, HMGCL, HMMR, HSD17B12, HSPA14, IDH2, IKBKG, IMPDH2, INPPL1, LIG1, LMNB1, LTA4H, MDH1, MYL4, NANS, NUB1, PAK4, PCYT2, PFKL, PFN1, PGM3, PHGDH, PKLR, PLCB3, PMM2, PRKACA, PTK2, QDPR, RALB, SHMT1, SNCA, SQLE, TALDO1, TBL1XR1, TKFC, TRAF2, TXN, TYMS, UGDH, UGP2

Column: mmc5.xlsx-OpenSWATH_Model_IMA-Unnamed_5
Genes (73): AK6, AKR7A2, ALDH1A2, ALDH4A1, AP2M1, ARPC2, ATP6V1E1, CALR, CARS1, CAT, CDK5, CHEK1, CLTC, CPSF2, CSNK2B, CTH, CTSL, CTTN, DNAJB12, EXOC4, EXOSC5, FLNA, FLNC, GALK1, GDPD1, GRB2, HDAC1, HMBS, HMMR, HNRNPD, HSD17B12, HSPA14, IDH2, IKBKG, INPPL1, LAMTOR3, LASP1, LIG1, LMNB1, LSM12, MDH1, MYL4, NDUFS7, NUDT3, PAK4, PDCD6IP, PDXK, PGM3, PKLR, PLCB3, PRKACA, PSAT1, PTK2, QDPR, RALB, SEC16A, SERPINB1, SERPINB9, SLC25A6, SMARCD1, SNCA, SQLE, TPI1, TPP1, TRAF2, TUBA4A, TXN, TYMS, UBA6, UROD, VASP, VIM, YBX1

Column: mmc5.xlsx-OpenSWATH_Model_IMA-Unnamed_6
Genes (52): ALDH9A1, ARPC2, CDK5, CLTC, COPS5, CSNK2B, CTSH, CTTN, DHRS3, DNAJB12, EXOSC9, FARSB, FECH, FLNA, GDPD1, GOT1, GRB2, GSR, HDAC1, HSPA14, IKBKG, INPPL1, KRT18, MCM5, MYL4, NOLC1, NUDT3, OGFR, PAK4, PFKL, PFN1, PKLR, PLCB3, PMM2, PRKACA, PRUNE1, PSMA5, PTK2, RALB, RPS3, SHMT1, SIRT5, SNCA, TBL1XR1, TCEA1, TPI1, TRAF2, TUBB2A, UQCRB, UROD, VIM, YY1

Column: mmc5.xlsx-OpenSWATH_Model_IMA-Unnamed_7
Genes (40): CAT, CDK5, CHEK1, CSNK2B, CTSL, DHRS3, FLNC, GARS1, GRB2, GSR, HBE1, HDAC1, IKBKG, INPPL1, LAMTOR3, MYL4, NDUFS7, PAK4, PDHX, PFN1, PLCB3, PPM1F, PRKACA, PRUNE1, PSMD10, PTK2, RALB, RPL14, RPS3, RPS6, SLC25A6, SMARCD1, SNU13, SPTA1, TRAF2, TXN, UGDH, UQCRC1, VASP, VCL

Column: mmc5.xlsx-OpenSWATH_Model_IMA-Unnamed_8
Genes (30): CLASP2, CTTN, DYNC1H1, GSTO1, HBG2, HSPA14, KRT18, LARS1, MYL4, PAK4, PLCB3, PRDX5, PRKACA, PRUNE1, PTK2, RAB13, RALB, RPL15, RPS6, RPS9, SNCA, SPTB, TPP1, TRAF2, TUBA4A, UGP2, USP10, VASP, VCL, VIM

Column: mmc5.xlsx-OpenSWATH_Model_IMA-Unnamed_9
Genes (26): DAB2, GRB2, HBZ, PAK4, PFN1, PLCB3, PRDX5, PRKACA, PTK2, RALB, RING1, RPL34, RPS9, SEC16A, SMARCD1, SNCA, TFRC, TGM2, TRAF2, TUBA4A, TUBB2A, USP8, VASP, VCL, VDAC1, WARS1

Column: mmc5.xlsx-OpenSWATH_Model_IMA-Unnamed_10
Genes (15): GRB2, PFN1, PRKACA, PTK2, RALB, RPL8, SNCA, TFRC, TUBA4A, TUBB2A, TXN, UQCRB, VCL, VIM, VRK2

Column: mmc5.xlsx-OpenSWATH_Model_IMA-Unnamed_11
Genes (12): PLCB3, PTK2, RALB, RPLP1, RPS6, SMARCD1, SNX9, TGM2, TUBB2A, UQCRC1, VASP, VCL

Column: mmc5.xlsx-OpenSWATH_Model_IMA-Unnamed_12
Genes (10): PRKACA, RALB, RPS3, SNCA, TFRC, TRAF2, VASP, VCL, VDAC1, VIM

Column: mmc5.xlsx-Spectronaut_Model_IMA-Molecules
Genes (122): ABCB10, ABI1, ACACA, ACTA1, ACTN4, ADD2, AFDN, AFG3L2, AIP, AKR1B1, ALDH1A2, ANXA1, ANXA2, APAF1, APIP, AQR, ARHGDIA, ARHGEF2, ARID1A, ARPC5, ASNS, ATIC, ATP2A2, ATP5MG, ATP6V1H, BPNT1, CALB1, CARS1, CCDC88A, CCNB2, CDC37, CETN2, CFL1, CHP1, CLSPN, CNOT1, CPSF2, CSK, CTH, CTSB, DDT, DHRS3, DKC1, DNAJB4, DR1, EGLN1, EIF4A2, EIF4EBP1, ELOC, ENO2, EPHX2, ESD, EZR, FECH, FH, GABPB1, GALE, GALM, GATB, GFPT1, GFUS, GGCT, GNAI2, GNB1L, GNG5, GNL3, GOT1, GSR, GSS, GSTO1, GTF2H3, GTF3C4, GYG1, H1-5, HDAC1, HEXA, HMMR, HSD17B12, HSP90AB1, HSPA14, IDH2, IFITM1, IKBKG, INPPL1, ISYNA1, LSM1, MAP4K4, MAPK8, MCM5, MEF2C, MTHFR, MVD, NCOA3, NF1, NR3C1, NT5C3A, NUDT1, NUMB, OXSM, PA2G4, PAPSS1, PCBD1, PGD, PHGDH, PI4KA, PINX1, PMM2, PPP1R12A, PPP2R2A, PRMT1, PTK2, PTPN11, RB1, RUNX1, SHC1, SMS, SQLE, STAT2, TALDO1, TXN, TYMS, UGDH

Column: mmc5.xlsx-Spectronaut_Model_IMA-Unnamed_5
Genes (100): ACTN4, AFDN, ALDH1A2, ANLN, APAF1, ARHGAP4, ARHGDIA, ARHGEF2, ARID1A, ARPC5, ASAP1, ATP2A2, ATP6V1H, BACH1, BAIAP2, CCNK, CCS, CFL1, CHP1, CNOT9, COPG1, COPS6, COX6A1, CRADD, CSK, CTH, CTSB, DAP3, EIF4A2, EIF4EBP1, ELOC, ESD, EZR, FANCD2, FH, FLNB, GABPB1, GALM, GARS1, GNAI2, GNB1L, GNG5, GOT1, GSN, GSS, GSTO1, GTF2H3, H1-5, HDAC1, HSP90AB1, HSPA14, HSPA4, IDH2, IKBKG, INPPL1, LAMP1, LANCL1, LMNB1, LSM12, MAP4K4, MAPK8, MEF2C, MKNK1, MNAT1, MTA2, NCOA3, NR3C1, NUDT1, PA2G4, PAK2, PCBD2, PDCD6IP, PDLIM7, PFKL, PHB1, PMM2, POLA2, PPP1R12A, PPP2R2A, PRMT1, PRMT5, PSAT1, PTK2, PTPN11, QDPR, RB1, ROCK1, RUNX1, SHC1, SNCA, SP1, SQLE, STAT2, TALDO1, TKFC, TLN1, TRIP12, TXN, UBE2M, UGP2

Column: mmc5.xlsx-Spectronaut_Model_IMA-Unnamed_6
Genes (83): AFDN, APAF1, ARHGAP4, ARHGDIA, ARHGEF2, ARID1A, ARPC5, BAIAP2, CDC42BPA, CFL1, CHP1, CIAO2A, COPG2, COXFA4, CRADD, CSK, DHRS3, DIAPH1, DNAJB4, DYNC1H1, EIF4EBP1, EIF4G2, ESD, EXOSC3, EZR, FANCD2, FLNB, FLNC, GFUS, GNAI2, GNB1L, GNG5, GNL3, GSR, GTF2H3, HDAC1, HSP90AB1, HSPA14, HSPA4, IDH2, IKBKG, INPPL1, KIF11, LARS1, LSM2, MAP4K4, MAPK8, MEF2C, MNAT1, NCOA3, NOLC1, NUDT1, OGFR, OPLAH, PA2G4, PAK1IP1, PAK2, PDCD6IP, PDXK, PI4KA, PKN1, POLR2I, PPP1R12A, PPP2R2A, PRMT1, PRMT5, PSMC5, PTK2, PTPN11, QDPR, RAB5B, RB1, ROCK1, ROCK2, RUNX1, SHC1, SLC12A2, SNCA, SP1, STAT2, TBL1XR1, VPS16, YWHAB

Column: mmc5.xlsx-Spectronaut_Model_IMA-Unnamed_7
Genes (71): ARHGAP4, ARHGEF2, ARPC5, ASAP1, BAIAP2, CFL1, CLASP2, COPZ1, CPSF2, CSK, CYFIP1, EIF4EBP1, EXOSC5, FECH, FKBP5, FLNB, FLNC, GNAI2, GNB1L, GNG5, GSTO1, GTF2H3, HDAC1, HGS, HMMR, HSPA14, HSPA4, IKBKG, INPPL1, KEAP1, LAMP1, LSM6, MAP4K4, MAPK8, MEF2C, MKNK1, MNAT1, NDRG1, NDUFA6, NOSTRIN, NR3C1, PAK1IP1, PAK2, PI4KA, PKN1, POLR2I, PPP1R12A, PPP2R2A, PPP4R1, PRMT5, PTK2, PTPN11, QDPR, RB1, ROCK1, ROCK2, RPL18A, SERPINB1, SH3GL3, SH3GLB1, SHC1, SP1, STAT2, TLN1, TUBA1A, TXN, UGDH, VIM, WARS1, WASF2, YWHAB

Column: mmc5.xlsx-Spectronaut_Model_IMA-Unnamed_8
Genes (65): ARPC5, BAIAP2, CFL1, CHP1, COXFA4, DHRS3, DIAPH1, EIF4EBP1, EXOSC9, EZR, FLNB, FLNC, GNAI2, GNB1L, GNG5, GSN, GSR, GTF2H3, GTF2I, HDAC1, HSP90AB1, HSPA14, HSPA4, IKBKG, INPPL1, MAP4K4, MAPK8, MEF2C, NDUFAB1, NF1, NUMB, PAK2, PFKFB2, PHB2, PI4KA, PNPO, POLA2, PPP1R12A, PPP2R2A, PPP4R1, PRPF19, PRUNE1, PTK2, PTPN11, RAB5B, RB1, ROCK1, ROCK2, RPL29, SAE1, SH3GLB1, SHC1, SNCA, SP1, STUB1, TAF6, TBL1XR1, TLN1, TRRAP, TUBA1A, TUBA1C, UGP2, VASP, YWHAB, YY1

Column: mmc5.xlsx-Spectronaut_Model_IMA-Unnamed_9
Genes (55): CFL1, CSK, CYFIP1, EXOC7, FLNC, GNAI2, GNB1L, GNG5, GSN, GSTO1, GTF2H3, HSP90AB1, HSPA4, KEAP1, KRT18, MAP4K4, MAPK8, MEF2C, MNAT1, NCKAP1, NDUFA6, NDUFS4, NF1, PFKL, POLR2I, PPP1R12A, PPP2R2A, PPP4R1, PRPF3, PRUNE1, PSMC5, PTK2, PTPN11, RAB13, RAB5B, RB1, ROCK1, ROCK2, RPL32, RPS11, SHC1, SLC12A2, SNCA, SPTA1, SRA1, STUB1, TPM4, TUBA1A, TUBA1C, TUBB3, TUBG1, VASP, VCL, VIM, YY1

Column: mmc5.xlsx-Spectronaut_Model_IMA-Unnamed_10
Genes (42): CYFIP1, EZR, GNB1L, GNG5, HDAC1, HSPA14, KEAP1, MAP4K4, MAPK8, MEF2C, NCOA3, NDUFAB1, NDUFS7, PA2G4, PAK2, POLR2I, PPP1R12A, PPP2R2A, PRUNE1, PSMD13, PTK2, PTPN11, RAB5B, RB1, ROCK1, ROCK2, RPL7L1, RPS21, SH3GL3, SHC1, SNRNP27, SP1, STAT2, STXBP4, TLN1, TUBA1A, TUBA1C, TUBB3, TUBG1, VASP, XAB2, YWHAB

Column: mmc5.xlsx-Spectronaut_Model_IMA-Unnamed_11
Genes (36): DIAPH1, GNAI2, GNG5, H1-5, HSPA4, IKBKG, MAPK8, MNAT1, NDUFS4, PAK2, PI4KA, POLR2I, PPP1R12A, PPP2R2A, PSMD2, PTK2, PTPN11, RAB1A, RB1, ROCK2, RPS11, RPS26, SH3GLB1, SHC1, SNCA, SP1, SRA1, STUB1, TLN1, TUBA1C, TUBB3, TUBG1, UQCR10, VCL, VIM, YWHAB

Column: mmc5.xlsx-Spectronaut_Model_IMA-Unnamed_12
Genes (29): EZR, GNB1L, IKBKG, MAPK8, MKNK1, NDUFS7, PKN1, PPP1R12A, PPP2R2A, PRMT1, PSMD7, PTK2, PTPN11, RCOR2, RPS21, RPS3, SHC1, SP1, SRA1, STAT2, STXBP4, TAF6, TUBB3, TUBG1, TXN, UBA2, UQCRB, USP9X, YWHAB

Column: mmc5.xlsx-Spectronaut_Model_IMA-Unnamed_13
Genes (22): GNG5, GSN, KRT18, MEF2C, PAK2, PPP1R12A, PSMC5, PTK2, PTPN11, ROCK1, RPS26, SH3GL3, SHC1, SNCA, SP1, STUB1, TLN1, TRRAP, TUBA1A, TUBG1, VCL, VPS16

Column: mmc5.xlsx-Spectronaut_Model_IMA-Unnamed_14
Genes (19): KRT9, MAPK8, MKNK1, NCKAP1, PAK2, PTK2, PTPN11, RB1, ROCK1, ROCK2, RPS3, SHC1, SRA1, TIMM13, TUBA1C, UBE2M, UQCR10, VCL, VPS37A

Column: mmc5.xlsx-Spectronaut_Model_IMA-Unnamed_15
Genes (16): MAPK8, PAK2, PI4KA, PKN1, PTPN11, ROCK1, ROCK2, SHC1, SNCA, TIMM17A, TLN1, TUBB3, UCHL3, UQCRB, VASP, VIM

Column: mmc5.xlsx-Spectronaut_Model_IMA-Unnamed_16
Genes (14): MNAT1, PI4KA, PPP1R12A, PTK2, ROCK1, ROCK2, SHC1, SP1, TIMM9, TUBG1, USP16, VASP, VCL, WARS1

Column: mmc5.xlsx-Spectronaut_Model_IMA-Unnamed_17
Genes (10): NCOA3, PKN1, PTK2, ROCK1, ROCK2, SEPTIN8, TOMM20, USP25, VASP, VCL

Column: mmc5.xlsx-Spectronaut_Model_IMA-Unnamed_18
Genes (8): NR3C1, PPP1R12A, ROCK1, ROCK2, SHC1, TUBA1A, USP48, YWHAB

Column: mmc5.xlsx-Spectronaut_Model_IMA-Unnamed_19
Genes (7): POLR2I, PTK2, ROCK2, TUBA1A, TUBA1C, USP9X, WASF2
